Paper: PMC8150536
Source: Rummagene, which extracts columns of genes from supplementary tables. Genes are given as human symbols even where the study used another organism, and not in the table's order.

Column: biology-10-00418.nxml--Human_gene
Genes (10): COQ2, COQ4, COQ5, COQ6, COQ7, COQ8A, COQ8B, COQ9, PDSS1, PDSS2
